Paper: PMC13083135
Source: Rummagene, which extracts columns of genes from supplementary tables. Genes are given as human symbols even where the study used another organism, and not in the table's order.

Column: Table1.xlsx-Ferroptosis-related_genes-Marker
Genes (57): ABCC1, ACACA, ACO1, ACSF2, ACSL3, ACSL4, AKT1, ALOX15, CARS1, CBS, CDKN1A, CHAC1, CISD1, CS, DPP4, EMC2, FADS2, FANCD2, FDFT1, FTH1, FTL, G6PD, GCLC, GLS2, GOT1, GPX4, HMGCR, HMOX1, HSBP1, HSPA5, HSPB1, IREB2, KEAP1, LOX, LPCAT3, MT1G, NCOA4, NFE2L2, NFS1, NOX1, NOX4, NQO1, PEBP1, PGD, PHKG2, PRDX3, PTGS2, RPL8, SAT1, SLC1A5, SLC40A1, SLC7A11, SQLE, STEAP3, TF, TFRC, ZEB1

Column: Table1.xlsx-Ferroptosis-related_genes-Driver
Genes (460): ABCC1, ACADSB, ACO1, ACSF2, ACSL1, ACSL3, ACSL4, ACVR1B, ADAM23, ADGRF5, AEBP2, AGPAT3, AGPS, AGTR2, AHR, ALKBH5, ALOX12, ALOX12B, ALOX15, ALOX15B, ALOX5, ALOXE3, AMBRA1, AMER1, AMFR, AMN, ANO1, ANO6, AOC1, APOL3, APP, AQP3, AQP5, AQP8, ARMC5, ASL, ATF3, ATF4, ATG13, ATG16L1, ATG3, ATG4D, ATG5, ATG7, ATM, ATP2B3, ATP5MC3, BACH1, BACH2, BAP1, BAX, BCL6, BECN1, BID, BMAL1, BRCA1, BRD4, BRD7, BRPF1, BSG, CARM1, CARS1, CASP3, CAV1, CAVIN1, CBX5, CCDC6, CD36, CD38, CD74, CD82, CDC27, CDCA3, CDKN2A, CDO1, CFL1, CGAS, CHAC1, CHP1, CIRBP, CLTRN, COMMD10, COX4I2, COX7A1, CPEB1, CRYAB, CS, CTSB, CX3CL1, CXCL10, CYB5R1, CYBB, CYGB, CYP4F8, DCAF7, DDIT4, DDR2, DDX5, DHODH, DLD, DNAJB6, DPEP1, DPP4, DUOX1, DUOX2, DYRK1A, E2F1, E2F2, E2F3, EBF3, EDN1, EGFR, EGLN2, EGR1, EHMT2, EIF2AK2, EIF4E, ELAVL1, ELOVL5, EMC2, EMP1, EP300, EPAS1, EPHA2, EPHA4, ERN1, ETHE1, FABP4, FADS1, FADS2, FAR1, FBXO31, FBXW7, FDX1, FLRT2, FLT3, FMO1, FOSL1, FOXN4, FOXO3, FOXO4, FSCN1, FTH1, FTO, FUNDC1, FUNDC2, G3BP1, G6PD, GABARAPL1, GABARAPL2, GAS1, GDF15, GFPT1, GJA1, GLS2, GMFB, GOT1, GPAT4, GRIA3, GSK3B, GSTZ1, H3C1, H3C10, H3C11, H3C12, H3C13, H3C14, H3C15, H3C2, H3C3, H3C4, H3C6, H3C7, H3C8, HBP1, HDAC3, HDAC6, HDDC3, HDLBP, HECTD3, HECW1, HERPUD1, HIF1A, HILPDA, HMGB1, HMGB2, HMGCL, HMOX1, HNF4A, HOXD10, HPCAL1, HRAS, HSDL2, HSP90AA1, ICA1, IDH1, IDO1, IFI35, IFNA1, IFNA10, IFNA13, IFNA14, IFNA16, IFNA17, IFNA2, IFNA21, IFNA4, IFNA5, IFNA6, IFNA7, IFNA8, IFNG, IGFBP7, IL17A, IL1B, IL6, INTS2, IREB2, IRF1, IRF7, IRF8, IRF9, ITPR1, ITPR2, ITPR3, KDM1A, KDM5A, KDM5C, KDM6B, KEAP1, KLF11, KLF2, KLF6, KMT2B, KMT2D, KRAS, LACTB, LCE2C, LCN2, LGMN, LIFR, LIG3, LIN28A, LONP1, LOX, LPCAT3, LPIN1, LYRM1, MALT1, MAP1LC3A, MAP3K11, MAP3K14, MAPK1, MAPK14, MAPK3, MAPK8, MAPK9, MAT1A, MBOAT7, MCOLN1, MCU, MDM2, MDM4, MEN1, METTL1, METTL14, METTL3, MFN2, MIB1, MIB2, MICU1, MIOX, MLLT1, MMD, MPO, MTCH1, MTDH, MTOR, MYB, MYCN, NCOA4, NDRG1, NEDD4L, NFE2L2, NHLRC1, NLRP3, NOX1, NOX3, NOX4, NOX5, NR1D1, NR1D2, NR2F2, NRAS, NTRK2, NUAK2, NUP62, ORMDL3, OSBPL9, P2RX7, P4HB, PADI4, PANX1, PAQR3, PCDHB14, PDE4A, PDE4B, PDE4C, PDE4D, PDIA2, PEBP1, PER1, PER2, PEX10, PEX12, PEX2, PEX3, PEX6, PGD, PGRMC1, PHF21A, PHKG2, PIAS3, PIEZO1, PIK3CA, PIM3, POM121L12, POMC, POR, PPARG, PPM1K, PPP2R2B, PRDX3, PRKAA1, PRKAA2, PRKCA, PRKCB, PRKD1, PTBP1, PTEN, PTGES2, PTGS2, PTPN11, PTPN6, QSOX1, RAPGEF3, RB1CC1, RBM3, RBMS1, REST, RND1, RPL8, RRAD, RRM1, RRM2, RUNX3, S100A8, SAT1, SCARA5, SCP2, SEC24B, SELENOI, SETD7, SHARPIN, SIRT1, SIRT3, SIRT6, SLAMF8, SLC11A2, SLC1A5, SLC25A28, SLC25A37, SLC27A5, SLC38A1, SLC39A14, SLC39A7, SLC39A8, SLC6A14, SLC7A11, SMAD4, SMAD7, SMARCB1, SMG1, SMG9, SMPD1, SMURF2, SNCA, SND1, SNX3, SNX4, SNX5, SOCS1, SOCS2, SOD1, SOX10, SOX15, SOX8, SP1, SPATA2, SPHK1, SQSTM1, SSBP1, STAT3, STEAP1, STING1, TAFAZZIN, TBK1, TBX2, TF, TFR2, TFRC, TGFB1, TGFB2, TGFBR1, TIMM9, TIMP1, TIPE2, TLR4, TMEM164, TNF, TNFAIP1, TNFAIP3, TOR2A, TP53, TRIM16, TRIM21, TRIM26, TRIM3, TRIM44, TRIM46, TRIM59, TRPM7, TSC1, TTPA, TUG1, TXNIP, UHRF1, ULK1, ULK2, USP11, USP14, USP24, USP7, VDAC1, VDAC2, WIPI1, WIPI2, WNT5A, WTAP, WWTR1, YAP1, YTHDC1, YTHDC2, YTHDF2, YY1, YY1AP1, YY2, ZEB1, ZNF8, ZRANB1

Column: Table1.xlsx-Ferroptosis-related_genes-Suppressor
Genes (597): AADAC, ABCB6, ABCC5, ABHD12, ACADM, ACAT2, ACOT1, ACOT7, ACSL1, ACSL3, ACTL6A, ADAMTS13, ADIPOQ, ADIPOR1, ADORA1, ADORA2B, AEBP1, AGER, AHCY, AHR, AIFM2, AIM2, AKR1C1, AKR1C2, AKR1C3, AKT1, AKT1S1, ALDH2, ALDH3A2, ALG3, ALKBH5, ANGPTL4, ANO1, ANXA10, APELA, APOC1, APOE, AQP11, AQP4, AR, ARF6, ARG2, ARPC1A, ASAH2, ASAP2, ASCL1, ASS1, ATF2, ATF3, ATF4, ATF6, AURKA, AXL, B3GNT3, BACH1, BCAP31, BCAT1, BCAT2, BCL2, BEX1, BGN, BHLHE40, BMAL1, BMP4, BNC1, BRCA1, BRD2, BRD3, BRD4, BRDT, BTK, C19orf12, C1QTNF6, C8orf76, CA9, CAD, CAMKK2, CAPG, CAPRIN2, CARM1, CAV1, CBS, CCT3, CD276, CD44, CDC25A, CDH1, CDH4, CDK1, CDKN1A, CDKN2A, CEBPG, CEMIP, CENPA, CERK, CGAS, CHMP1A, CHMP5, CHMP6, CISD1, CISD2, CISD3, CKB, CLOCK, CNIH4, CNR1, COPZ1, COQ10A, COQ10B, COXFA4, CP, CPLX2, CPT1A, CREB1, CREB3, CREB5, CRTC3, CST1, CTNNB1, CTNS, CUL9, CXCL8, CYBB, CYGB, CYP1B1, CYP24A1, CYP2E1, DAZAP1, DCLK3, DCPS, DECR1, DELE1, DHODH, DKK1, DPP4, DPP9, E2F7, ECH1, EGF, EGFR, EIF2AK3, EIF3H, ELK1, ELOVL5, EMP2, ENO1, ENO3, ENPP2, EP300, EREG, ESR1, ETS1, ETV4, EZH2, FABP4, FADS2, FAF1, FANCD2, FBLN1, FBXL5, FDX1, FECH, FEN1, FGF10, FGF2, FGF21, FGF4, FGFR4, FH, FHOD1, FNDC3B, FNDC5, FOXA2, FOXM1, FOXQ1, FTH1, FTHL17, FTL, FTMT, FTO, FUNDC1, FURIN, FXN, FXR1, FZD7, G3BP1, G6PD, GALNT14, GALNT5, GATA1, GATA3, GATA6, GCH1, GCLC, GDF15, GGT1, GINS4, GLRX5, GLS, GOT1, GPX3, GPX4, GPX7, GRN, GRSF1, GSS, GSTM1, GSTP1, HACE1, HCAR1, HDAC3, HDAC6, HELLS, HIF1A, HJURP, HLF, HMGA2, HMGCR, HMGCS1, HMOX1, HNF4A, HNRNPD, HNRNPL, HNRNPM, HPX, HRH1, HSF1, HSPA12A, HSPA12B, HSPA13, HSPA14, HSPA1A, HSPA1B, HSPA1L, HSPA2, HSPA4, HSPA4L, HSPA5, HSPA6, HSPA8, HSPA9, HSPB1, HSPH1, HTR2B, HUWE1, HYOU1, IDH2, IDO1, IGF1R, IGF2BP2, IGF2BP3, IGFBP6, IL10, IL17A, IL23A, IL33, IL37, IL6, IL9, IRF3, ISCA2, ISCU, ITGB3, JUN, JUND, JUP, KAT5, KAT6B, KCNMA1, KDM1A, KDM3B, KDM4A, KDM4D, KIF20A, KL, KLF15, KLHDC3, KMT5A, KRT18, LAMP2, LAMTOR5, LCN2, LDHA, LDLR, LRP8, LRRK2, LTBP2, LTF, MALT1, MAP3K7, MAPK8, MAPKAP1, MARCHF5, MARCHF6, MAT2A, MAZ, MBOAT1, MBOAT2, MCF2L, MDM2, ME1, MEF2C, MELK, METRNL, METTL14, METTL16, METTL3, METTL9, MEX3A, MFGE8, MFN1, MGST1, MITD1, MITF, MLST8, MPC1, MRTFA, MS4A15, MT1G, MTCH1, MTF1, MTHFR, MTOR, MTTP, MUC1, MXRA8, MYC, NAT10, NCOA3, NDRG1, NEDD4, NEDD4L, NEUROD1, NF2, NFE2L1, NFE2L2, NFKB2, NFS1, NKAP, NOD1, NODAL, NOS2, NOTCH3, NPC1, NQO1, NR0B1, NR1H4, NR4A1, NR5A2, NSUN2, NSUN5, NT5DC2, NTN1, NTRK2, NUP62, NUPR1, OGT, OMA1, OPRM1, OTUB1, OTUD5, P4HA1, P4HB, PANX2, PARK7, PARL, PARP1, PARP10, PARP11, PARP12, PARP14, PARP15, PARP16, PARP2, PARP3, PARP4, PARP6, PARP8, PARP9, PCBP1, PCBP2, PCDH7, PCSK9, PDGFRA, PDIA4, PDK4, PDSS2, PEDS1, PER1, PER2, PEX14, PFKFB2, PGAM1, PGAM5, PGRMC1, PHGDH, PIK3CA, PIM1, PINK1, PIR, PKM, PLA2G6, PLA2G7, PLIN2, PLK1, PLTP, PML, PNO1, POLE2, POU2F2, PPARA, PPARD, PPARG, PPARGC1A, PPP1R13L, PRDX1, PRDX2, PRDX4, PRDX6, PRKAA2, PRKCG, PRKD2, PRMT1, PRMT5, PRMT8, PRMT9, PROK2, PROM2, PROX1, PRR5, PSEN1, PSEN2, PSTK, PTGER1, PTPMT1, PTPN18, PTPRC, PYCR1, RAB26, RAP1GDS1, RARRES2, RB1, RBM15, RBM24, RBMS1, RELA, REST, RICTOR, RIPK3, RNF25, RPLP2, RPTOR, RRM1, RRM2, RSL1D1, RXRG, SATB1, SCD, SCD5, SDHA, SDHB, SDHC, SDHD, SELENOK, SELENOP, SENP1, SERPINF1, SESN1, SESN2, SETD1A, SETD2, SGK2, SHARPIN, SIAH2, SIRT1, SIRT2, SIRT3, SIRT4, SIRT6, SIRT7, SLC11A2, SLC12A5, SLC16A1, SLC1A5, SLC25A11, SLC25A22, SLC27A4, SLC2A12, SLC35F2, SLC38A2, SLC38A5, SLC39A14, SLC3A2, SLC40A1, SLC43A2, SLC47A1, SLC7A11, SMAD3, SMPD1, SNAI2, SNAP25, SND1, SOD2, SOX2, SPDYA, SPI1, SPINK4, SQLE, SQOR, SQSTM1, SRC, SREBF1, SREBF2, SRSF1, SRSF9, STARD7, STAT3, STAT6, STC1, STC2, STEAP3, STK11, SUFU, SUV39H1, SYVN1, TBX1, TCF4, TEAD1, TERF2, TERT, TET2, TF, TFAM, TFAP2A, TFAP2C, TFEB, TFRC, TIGAR, TIMP1, TMBIM4, TMEM147, TMEM43, TMSB4X, TMSB4Y, TNF, TP53, TP63, TRIB2, TRIM11, TRIM21, TRIM26, TRIM6, TRIM7, TRPM2, TRPV1, TSLIG3A, TSPO, TUG1, TULP1, TXN, TXNDC12, TXNRD1, TXNRD3, TYRO3, UBIAD1, UCHL3, UCKL1, UFL1, UHRF1, UMPS, USF2, USP11, USP14, USP20, USP22, USP35, USP5, USP7, USP8, UTP11, VAMP2, VCP, VDAC2, VDR, VIRMA, VKORC1L1, WBP2, WTAP, YAP1, YTHDC1, YTHDF1, YY1AP1, ZBTB48, ZC3H13, ZFP36, ZNF488, ZSCAN25

Column: Table1.xlsx-Ferroptosis-related_genes-Unclassified
Genes (114): ACSF2, AGPAT3, AKT1, ALB, ALOX12, ALOX15, ALOX5, ANGPTL7, ARRDC3, ASNS, ATF3, ATF4, ATP5MC3, ATP6V1G2, AURKA, BNIP3, CAPG, CBR1, CBS, CEBPG, CXCL2, DDIT3, DDIT4, DRD4, DRD5, DUSP1, EIF2AK4, EIF2S1, ELAVL1, FTH1, FTL, GABPB1, GDF15, GPT2, GPX2, GPX4, HAMP, HAVCR1, HBA1, HERPUD1, HIC1, HMGB1, HMOX1, HNF4A, HSD17B11, IL17A, IL33, IL6, IREB2, JDP2, KEAP1, KLHL24, LRRFIP1, LURAP1L, MAFG, MAP3K5, MAPK14, MAPKAP1, MLST8, MMP13, MT3, MTOR, MYCN, NCF2, NFE2L2, NGB, NNMT, NOS2, OXSR1, PCK2, PLIN4, PRDX1, PRNP, PRR5, PSAT1, PUM2, RELA, RGS4, RICTOR, RIPK1, RPL8, RRM2, SELENOS, SESN2, SETD1B, SLC1A4, SLC2A1, SLC2A12, SLC2A14, SLC2A3, SLC2A6, SLC2A8, SLC3A2, SLC7A11, SLC7A5, SP1, SRXN1, STEAP3, STMN1, TF, TFAP2C, TFRC, TRIB3, TSC22D3, TUBE1, TXNIP, TXNRD1, UBC, VEGFA, VLDLR, XBP1, YWHAE, ZFP69B, ZNF419

Column: Table1.xlsx-Ferroptosis-related_genes-Merge
Genes (1031): AADAC, ABCB6, ABCC1, ABCC5, ABHD12, ACACA, ACADM, ACADSB, ACAT2, ACO1, ACOT1, ACOT7, ACSF2, ACSL1, ACSL3, ACSL4, ACTL6A, ACVR1B, ADAM23, ADAMTS13, ADGRF5, ADIPOQ, ADIPOR1, ADORA1, ADORA2B, AEBP1, AEBP2, AGER, AGPAT3, AGPS, AGTR2, AHCY, AHR, AIFM2, AIM2, AKR1C1, AKR1C2, AKR1C3, AKT1, AKT1S1, ALB, ALDH2, ALDH3A2, ALG3, ALKBH5, ALOX12, ALOX12B, ALOX15, ALOX15B, ALOX5, ALOXE3, AMBRA1, AMER1, AMFR, AMN, ANGPTL4, ANGPTL7, ANO1, ANO6, ANXA10, AOC1, APELA, APOC1, APOE, APOL3, APP, AQP11, AQP3, AQP4, AQP5, AQP8, AR, ARF6, ARG2, ARMC5, ARPC1A, ARRDC3, ASAH2, ASAP2, ASCL1, ASL, ASNS, ASS1, ATF2, ATF3, ATF4, ATF6, ATG13, ATG16L1, ATG3, ATG4D, ATG5, ATG7, ATM, ATP2B3, ATP5MC3, ATP6V1G2, AURKA, AXL, B3GNT3, BACH1, BACH2, BAP1, BAX, BCAP31, BCAT1, BCAT2, BCL2, BCL6, BECN1, BEX1, BGN, BHLHE40, BID, BMAL1, BMP4, BNC1, BNIP3, BRCA1, BRD2, BRD3, BRD4, BRD7, BRDT, BRPF1, BSG, BTK, C19orf12, C1QTNF6, C8orf76, CA9, CAD, CAMKK2, CAPG, CAPRIN2, CARM1, CARS1, CASP3, CAV1, CAVIN1, CBR1, CBS, CBX5, CCDC6, CCT3, CD276, CD36, CD38, CD44, CD74, CD82, CDC25A, CDC27, CDCA3, CDH1, CDH4, CDK1, CDKN1A, CDKN2A, CDO1, CEBPG, CEMIP, CENPA, CEPT1, CERK, CFL1, CGAS, CHAC1, CHMP1A, CHMP5, CHMP6, CHP1, CIRBP, CISD1, CISD2, CISD3, CKB, CLOCK, CLTRN, CNIH4, CNR1, COMMD10, COPZ1, COQ10A, COQ10B, COX4I2, COX7A1, COXFA4, CP, CPEB1, CPLX2, CPT1A, CREB1, CREB3, CREB5, CRTC3, CRYAB, CS, CST1, CTNNB1, CTNS, CTSB, CUL9, CX3CL1, CXCL10, CXCL2, CXCL8, CYB5R1, CYBB, CYGB, CYP1B1, CYP24A1, CYP2E1, CYP4F8, DAZAP1, DCAF7, DCLK3, DCPS, DDIT3, DDIT4, DDR2, DDX5, DECR1, DELE1, DHODH, DKK1, DLD, DNAJB6, DPEP1, DPP4, DPP9, DRD4, DRD5, DUOX1, DUOX2, DUSP1, DYRK1A, E2F1, E2F2, E2F3, E2F7, EBF3, ECH1, EDN1, EGF, EGFR, EGLN2, EGR1, EHMT2, EIF2AK2, EIF2AK3, EIF2AK4, EIF2S1, EIF3H, EIF4E, ELAVL1, ELK1, ELOVL5, EMC2, EMP1, EMP2, ENO1, ENO3, ENPP2, EP300, EPAS1, EPHA2, EPHA4, EPHB2, EREG, ERN1, ESR1, ETHE1, ETS1, ETV4, EZH2, FABP4, FADS1, FADS2, FAF1, FANCD2, FAR1, FBLN1, FBXL5, FBXO31, FBXW7, FDFT1, FDX1, FECH, FEN1, FGF10, FGF2, FGF21, FGF4, FGFR4, FH, FHOD1, FLRT2, FLT3, FMO1, FNDC3B, FNDC5, FOSL1, FOXA2, FOXM1, FOXN4, FOXO3, FOXO4, FOXQ1, FSCN1, FTH1, FTHL17, FTL, FTMT, FTO, FUNDC1, FUNDC2, FURIN, FXN, FXR1, FZD7, G3BP1, G6PD, GABARAPL1, GABARAPL2, GABPB1, GALNT14, GALNT5, GAS1, GATA1, GATA3, GATA6, GCH1, GCLC, GDF15, GFPT1, GGT1, GINS4, GJA1, GLRX5, GLS, GLS2, GMFB, GOT1, GPAT4, GPT2, GPX2, GPX3, GPX4, GPX7, GRIA3, GRN, GRSF1, GSK3B, GSS, GSTM1, GSTP1, GSTZ1, H3C1, H3C10, H3C11, H3C12, H3C13, H3C14, H3C15, H3C2, H3C3, H3C4, H3C6, H3C7, H3C8, HACE1, HAMP, HAVCR1, HBA1, HBP1, HCAR1, HDAC3, HDAC6, HDDC3, HDLBP, HECTD3, HECW1, HELLS, HERPUD1, HIC1, HIF1A, HILPDA, HJURP, HLF, HMGA2, HMGB1, HMGB2, HMGCL, HMGCR, HMGCS1, HMOX1, HNF4A, HNRNPD, HNRNPL, HNRNPM, HOXD10, HPCAL1, HPX, HRAS, HRH1, HSBP1, HSD17B11, HSDL2, HSF1, HSP90AA1, HSPA12A, HSPA12B, HSPA13, HSPA14, HSPA1A, HSPA1B, HSPA1L, HSPA2, HSPA4, HSPA4L, HSPA5, HSPA6, HSPA8, HSPA9, HSPB1, HSPH1, HTR2B, HUWE1, HYOU1, ICA1, IDH1, IDH2, IDO1, IFI35, IFNA1, IFNA10, IFNA13, IFNA14, IFNA16, IFNA17, IFNA2, IFNA21, IFNA4, IFNA5, IFNA6, IFNA7, IFNA8, IFNG, IGF1R, IGF2BP2, IGF2BP3, IGFBP6, IGFBP7, IL10, IL17A, IL1B, IL23A, IL33, IL37, IL6, IL9, INTS2, IREB2, IRF1, IRF3, IRF7, IRF8, IRF9, ISCA2, ISCU, ITGB3, ITPR1, ITPR2, ITPR3, JDP2, JUN, JUND, JUP, KAT5, KAT6B, KCNMA1, KDM1A, KDM3B, KDM4A, KDM4D, KDM5A, KDM5C, KDM6B, KEAP1, KIF20A, KL, KLF11, KLF15, KLF2, KLF6, KLHDC3, KLHL24, KMT2B, KMT2D, KMT5A, KRAS, KRT18, LACTB, LAMP2, LAMTOR5, LCE2C, LCN2, LDHA, LDLR, LGMN, LIFR, LIG3, LIN28A, LONP1, LOX, LPCAT3, LPIN1, LRP8, LRRFIP1, LRRK2, LTBP2, LTF, LURAP1L, LYRM1, MAFG, MALT1, MAP1LC3A, MAP3K11, MAP3K14, MAP3K5, MAP3K7, MAPK1, MAPK14, MAPK3, MAPK8, MAPK9, MAPKAP1, MARCHF5, MARCHF6, MAT1A, MAT2A, MAZ, MBOAT1, MBOAT2, MBOAT7, MCF2L, MCOLN1, MCU, MDM2, MDM4, ME1, MEF2C, MELK, MEN1, METRNL, METTL1, METTL14, METTL16, METTL3, METTL9, MEX3A, MFGE8, MFN1, MFN2, MGST1, MIB1, MIB2, MICU1, MIOX, MITD1, MITF, MLLT1, MLST8, MLXIPL, MMD, MMP13, MPC1, MPO, MRTFA, MS4A15, MT1G, MT3, MTCH1, MTDH, MTF1, MTHFR, MTOR, MTTP, MUC1, MXRA8, MYB, MYC, MYCN, NAT10, NCF2, NCOA3, NCOA4, NDRG1, NEDD4, NEDD4L, NEUROD1, NF2, NFE2L1, NFE2L2, NFKB2, NFS1, NGB, NHLRC1, NKAP, NLRP3, NNMT, NOD1, NODAL, NOS2, NOTCH3, NOX1, NOX3, NOX4, NOX5, NPC1, NQO1, NR0B1, NR1D1, NR1D2, NR1H4, NR2F2, NR4A1, NR5A2, NRAS, NSUN2, NSUN5, NT5DC2, NTN1, NTRK2, NUAK2, NUP62, NUPR1, OGT, OMA1, OPRM1, ORMDL3, OSBPL9, OTUB1, OTUD5, OXSR1, P2RX7, P4HA1, P4HB, PADI4, PANX1, PANX2, PAQR3, PARK7, PARL, PARP1, PARP10, PARP11, PARP12, PARP14, PARP15, PARP16, PARP2, PARP3, PARP4, PARP6, PARP8, PARP9, PCBP1, PCBP2, PCDH7, PCDHB14, PCK2, PCSK9, PDE4A, PDE4B, PDE4C, PDE4D, PDGFRA, PDIA2, PDIA4, PDK4, PDSS2, PEBP1, PEDS1, PER1, PER2, PEX10, PEX12, PEX14, PEX2, PEX3, PEX6, PFKFB2, PGAM1, PGAM5, PGD, PGRMC1, PHF21A, PHGDH, PHKG2, PIAS3, PIEZO1, PIK3CA, PIM1, PIM3, PINK1, PIR, PKM, PLA2G6, PLA2G7, PLIN2, PLIN4, PLK1, PLTP, PML, PNO1, POLE2, POM121L12, POMC, POR, POU2F2, PPARA, PPARD, PPARG, PPARGC1A, PPM1K, PPP1R13L, PPP2R2B, PRDX1, PRDX2, PRDX3, PRDX4, PRDX6, PRKAA1, PRKAA2, PRKCA, PRKCB, PRKCG, PRKD1, PRKD2, PRMT1, PRMT5, PRMT8, PRMT9, PRNP, PROK2, PROM2, PROX1, PRR5, PSAT1, PSEN1, PSEN2, PSTK, PTBP1, PTEN, PTGER1, PTGES2, PTGS2, PTPMT1, PTPN11, PTPN18, PTPN6, PTPRC, PUM2, PYCR1, QSOX1, RAB26, RAP1GDS1, RAPGEF3, RARRES2, RB1, RB1CC1, RBM15, RBM24, RBM3, RBMS1, RELA, REST, RGS4, RICTOR, RIPK1, RIPK3, RND1, RNF113A, RNF25, RPL8, RPLP2, RPTOR, RRAD, RRM1, RRM2, RSL1D1, RUNX3, RXRG, S100A8, SAT1, SATB1, SCARA5, SCD, SCD5, SCP2, SDHA, SDHB, SDHC, SDHD, SEC24B, SELENOK, SELENOP, SELENOS, SENP1, SERPINF1, SESN1, SESN2, SETD1A, SETD1B, SETD2, SETD7, SGK2, SHARPIN, SIAH2, SIRT1, SIRT2, SIRT3, SIRT4, SIRT6, SIRT7, SLAMF8, SLC11A2, SLC12A5, SLC16A1, SLC1A4, SLC1A5, SLC25A11, SLC25A22, SLC25A28, SLC25A37, SLC27A4, SLC27A5, SLC2A1, SLC2A12, SLC2A14, SLC2A3, SLC2A6, SLC2A8, SLC35F2, SLC38A1, SLC38A2, SLC38A5, SLC39A14, SLC39A7, SLC39A8, SLC3A2, SLC40A1, SLC43A2, SLC47A1, SLC6A14, SLC7A11, SLC7A5, SMAD3, SMAD4, SMAD7, SMARCB1, SMG1, SMG9, SMPD1, SMURF2, SNAI2, SNAP25, SNCA, SND1, SNX3, SNX4, SNX5, SOCS1, SOCS2, SOD1, SOD2, SOX10, SOX15, SOX2, SOX8, SP1, SPATA2, SPDYA, SPHK1, SPI1, SPINK4, SQLE, SQOR, SQSTM1, SRC, SREBF1, SREBF2, SRSF1, SRSF9, SRXN1, SSBP1, STARD7, STAT3, STAT6, STC1, STC2, STEAP1, STEAP3, STING1, STK11, STMN1, SUFU, SUV39H1, SYVN1, TAFAZZIN, TBK1, TBX1, TBX2, TCF4, TEAD1, TERF2, TERT, TET2, TF, TFAM, TFAP2A, TFAP2C, TFEB, TFR2, TFRC, TGFB1, TGFB2, TGFBR1, TIGAR, TIMM9, TIMP1, TIPE2, TLR4, TMBIM4, TMEM147, TMEM164, TMEM43, TMSB4X, TMSB4Y, TNF, TNFAIP1, TNFAIP3, TOR2A, TP53, TP63, TRIB2, TRIB3, TRIM11, TRIM16, TRIM21, TRIM26, TRIM3, TRIM44, TRIM46, TRIM59, TRIM6, TRIM7, TRPM2, TRPM7, TRPV1, TSC1, TSC22D3, TSLIG3A, TSPO, TTPA, TUBE1, TUG1, TULP1, TXN, TXNDC12, TXNIP, TXNRD1, TXNRD3, TYRO3, UBC, UBIAD1, UCHL3, UCKL1, UFL1, UHRF1, ULK1, ULK2, UMPS, USF2, USP11, USP14, USP20, USP22, USP24, USP35, USP5, USP7, USP8, UTP11, VAMP2, VCP, VDAC1, VDAC2, VDR, VEGFA, VIRMA, VKORC1L1, VLDLR, WBP2, WIPI1, WIPI2, WNT5A, WTAP, WWTR1, XBP1, YAP1, YTHDC1, YTHDC2, YTHDF1, YTHDF2, YWHAE, YY1, YY1AP1, YY2, ZBTB48, ZC3H13, ZEB1, ZFP36, ZFP69B, ZNF419, ZNF488, ZNF8, ZRANB1, ZSCAN25
